Paper: PMC8907292
Source: Rummagene, which extracts columns of genes from supplementary tables. Genes are given as human symbols even where the study used another organism, and not in the table's order.

Column: 41598_2022_Article_8082.nxml--Target_gene_for_bladder_cancer
Caption: revealed that these miRNAs possess different functions and active involvement in BLC progression (Table **3**)  The summary of the roles of miRNAs in bladder cancerRBM5LIN28, HMGA2, MYC, BCL2LETS2KCNN3CCND1 and ETS2SIX4BIRC5
Genes (5): BIRC5, ETS2, KCNN3, RBM5, SIX4
